Paper: PMC7395494
Source: Rummagene, which extracts columns of genes from supplementary tables. Genes are given as human symbols even where the study used another organism, and not in the table's order.

Column: pnas.1920469117.sd05.xlsx-Sheet1-Unnamed_1
Genes (24): ORC1, PCNA, CCNB1, CCND1, CDC6, E2F1, AURKB, ORC3, MCM7, ORC2, TOP2A, CCNE1, CENPE, PRIM1, MCM4, MCM2, ANAPC2, MCM5, ORC4, PLK1, MCM6, ORC5, MCM3, BUB1
